Paper: PMC9975210
Gene lists read by software from the paper's tables and supplementary files (Rummagene). Names were converted to human gene symbols, whatever the organism studied; row order is not kept.

Column: 41420_2023_1367_MOESM4_ESM.docx-1-Primers
Caption: phosphatase inhibitors, was utilized in cell lysis. Then sediments were removed by centrifugation at **1**  Supplementary Tables
Genes (11): CCND1, CDH1, MESP2, TCF4, CDK2, GAPDH, SKP2, MMP9, CTNNB1, CDK4, MMP3
